Paper: PMC12141170
Gene lists read by software from the paper's tables and supplementary files (Rummagene). Names were converted to human gene symbols, whatever the organism studied; row order is not kept.

Column: 10142_2025_1615_MOESM1_ESM.docx-4-Name
Genes (23): ANLN, ASPM, AURKA, BIRC5, BUB1B, CCNA2, CCNB1, CDK1, DLGAP5, HMMR, KIF20A, MAD2L1, NEK2, NUSAP1, PBK, PCLAF, RACGAP1, RRM2, TOP2A, TTK, TYMS, UHRF1, ZWINT
